Paper: PMC4358907
Gene lists read by software from the paper's tables and supplementary files (Rummagene). Names were converted to human gene symbols, whatever the organism studied; row order is not kept.

Column: 12870_2015_Article_461.nxml--Unnamed_2
Caption: by tandem mass spectrometry (AP-MS/MS) to test which Arabidopsis homologues of yeast NuA4 and SWR**1**  A thaliana homologues of yeast SWR1-C and NuA4 subunits copurify with AtARP4 and AtSWC4H. sapiensBAF53ARUVBL1RUVBL2-MEAF6EPC1TIP60ING3p400DMAP1GAS41ARP6MRG15MRGBPYL-1ZNHIT1TRRAP1ARP5ARP8INO80NFRKBUCH37YY1INI1BRG1/HBRMBAF155/BAF170BAF60A
Genes (19): SMARCB1, UCHL5, ZNHIT1, NFRKB, MRGBP, MEAF6, ACTL6A, RUVBL2, MORF4L1, SMARCD1, EPC1, YY1, VPS72, RUVBL1, YEATS4, INO80, DMAP1, KAT5, ING3
